Gene lists read by software from the paper's tables and supplementary files (Rummagene). Names were converted to human gene symbols, whatever the organism studied; row order is not kept.

Genes (7): SIRT6, SIRT5, SIRT3, SIRT2, SIRT7, SIRT1, SIRT4
Column: srep35391.nxml--Name
Caption: levels at the mRNA or protein level are PCR and western blotting, respectively (see **Table 1**)  Expression of sirtuins in the CNS and current methods used for analysisSIRT1SIRT2SIRT3SIRT4SIRT5SIRT6SIRT7

Paper: PMC5071856
